Paper: PMC11347796
Gene lists read by software from the paper's tables and supplementary files (Rummagene). Names were converted to human gene symbols, whatever the organism studied; row order is not kept.

Column: BLOOD_BLD-2023-022823-mmc1.pdf-0-Specificity
Genes (16): TNFRSF9, IL7R, SDC1, CD55, ENTPD1, PTPRC, CD33, FUT4, IL3RA, CD4, CD24, CD69, CEACAM8, CD28, CD8A, CD27

Column: BLOOD_BLD-2023-022823-mmc1.pdf-3-Specificity
Genes (17): CD69, KLRB1, CD4, CD38, B3GAT1, ICOS, CD28, IL7R, CCR4, TIGIT, TNFRSF4, CCR7, PTPRC, NT5E, CD8A, CD27, TNFRSF9
